Paper: PMC11225266
Source: Rummagene, which extracts columns of genes from supplementary tables. Genes are given as human symbols even where the study used another organism, and not in the table's order.

Column: 13046_2024_3109_MOESM1_ESM.docx-0-Gene_human
Genes (12): ADAR, ARHGEF7, DHX9, GAPDH, IGFBP3, KRT1, KRT10, KRT2, KRT9, RELA, SERPINE1, STAT3
